Source: Rummagene, which extracts columns of genes from supplementary tables. Genes are given as human symbols even where the study used another organism, and not in the table's order.

Genes (13): BLM, CDC25A, CDC45, CDC6, CDT1, CHEK1, GINS4, HMGA1, HMGA2, PLK1, POLQ, RAD51, RECQL4
Column: oncsis201229a.nxml--Replication_genes
Caption: POLQ, PLK1, RAD51, CLASPIN and CDC6 was associated with overall, disease-free and relapse-free survival (**Table 3**)  Survival of patients according to the level of DNA replication gene expressionPOLQPLK1CLASPINRAD51CDC6

Paper: PMC3503291
